Paper: PMC5614661
Source: Rummagene, which extracts columns of genes from supplementary tables. Genes are given as human symbols even where the study used another organism, and not in the table's order.

Column: mmc1.docx-0-Gene
Caption: Supplementary material
Genes (5): GAPDH, OTX2, MITF, RPE65, PAX6
